Source: Rummagene, which extracts columns of genes from supplementary tables. Genes are given as human symbols even where the study used another organism, and not in the table's order.

Genes (10): ANTXR2 CHAD CR2 HLA-A ITGA2B KRT80 MFAP4 MMP9 RIMBP3C SLPI
Column: cjc-41-12-1073.nxml--Unnamed_1
Caption: 基于PD组与HC组经标准化处理后的蛋白质丰度,做非配对t检验,并对t检验所得到的P进行多重检验校正。在血浆蛋白质的鉴定中,由于血浆中存在大量高丰度蛋白质,导致血浆低丰度蛋白质被掩盖,降低了质谱中可鉴定的蛋白质数量。因此,本研究采用高丰度蛋白损耗树脂来去除血浆中丰度最高的14种蛋白质。同时,在每批TMT实验中均设置了同质量的内参,以保证组间定量结果的可比性。以|log2FC|>0.26和P<0.05为筛选条件,在PD组与HC组血浆样本中共筛选到11个显著差异表达蛋白质,其中5个蛋白质表达上调,6个蛋白质表达下调;而在血浆外泌体样本中共筛选到13个显著差异表达蛋白质,其中6个蛋白质表达上调,7个蛋白质下调。由此可见,血浆外泌体中可以筛选到更多的差异表达蛋白质。如**表2**  PD组与HC组血浆和血浆外泌体中的差异表达蛋白质log2 FC (PD/HC)IGKJ1IGHV3-74KLKB1F8IGLV3-1CD14LBPNT5ECA4PSMC4TGM4NAGLUSPP2

Genes (10): CA4 CD14 F8 KLKB1 LBP NAGLU NT5E PSMC4 SPP2 TGM4
Column: cjc-41-12-1073.nxml--Unnamed_6

Paper: PMC10719805
